Source: Rummagene, which extracts columns of genes from supplementary tables. Genes are given as human symbols even where the study used another organism, and not in the table's order.

Genes (5): ICAM1 GAPDH KREMEN1 CETP CCL23
Column: Table1.xlsx-Table_S2-Supplementary_Table_S2_Primer_sequences_used_for_quantitative_real-time_PCR_qRT-PCR_analysis_in_this_study

Genes (30): ABCA6 SEC16A LDLR LPL ADRB1 SLC12A4 ABCG5 ABCA1 PCSK9 GALNT2 MT1G SLC22A2 FADS2 TTC39B LIPG ALDH1A2 TOP1 UBE2L3 INHBC CELSR2 LPA SCARB1 APOB KPNB1 NLRC5 APOE SMAD1 ACP2 ST3GAL4 APOH
Column: Table1.xlsx-Table_S13-Unnamed_4

Paper: PMC13661412
